Paper: PMC6403859
Source: Rummagene, which extracts columns of genes from supplementary tables. Genes are given as human symbols even where the study used another organism, and not in the table's order.

Column: polymers-10-00567.nxml--Expt
Caption: their respective composition as well as the degree of monomer conversions are given in **Table 2**  Composition and experimental conditions for the synthesis of PNIPAAm-g-PAAc networks by RAFT polymerisation aG1G2G3G4G5G6G7G8G9G10G11G12
Genes (7): CLIC1, PRB3, WHR1, GPANK1, MSH5, C6orf47, BAG6
